Gene lists read by software from the paper's tables and supplementary files (Rummagene). Names were converted to human gene symbols, whatever the organism studied; row order is not kept.

Genes (177): AR ARNT ARNT2 ATF1 ATF2 ATF3 ATF4 ATF6 ATF7 BACH1 BACH2 BATF BATF3 BCL6 BHLHE40 BHLHE41 BMAL1 CEBPB CEBPD CEBPG CLOCK CREB1 CREB3 CREB3L1 CREB3L2 CREB5 CREM DBP EGR1 EHF ELF1 ELF2 ELF3 ELF4 ELK1 ELK3 ELK4 ERF ESR2 ESRRA ETS1 ETS2 ETV1 ETV3 ETV4 ETV5 ETV6 FOS FOSL1 FOSL2 FOXA1 FOXA2 FOXC1 FOXF2 FOXJ2 FOXJ3 FOXK2 FOXN3 FOXO1 FOXO4 GABPA GATA2 GATA3 GATA6 GMEB2 HES1 HES2 HIC1 HIC2 HIF1A HLTF HNF4G HOXB9 JUN JUNB JUND KLF10 KLF11 KLF12 KLF13 KLF15 KLF2 KLF3 KLF4 KLF5 KLF6 KLF9 MAFK MAX MAZ MECOM MITF MLX MLXIP MLXIPL MNT MYC NFAT5 NFATC1 NFATC3 NFATC4 NFE2L1 NFE2L2 NFIB NFIC NFIL3 NFIX NPAS2 NR2C1 NR2C2 NR2F1 NR2F2 NR2F6 NR3C1 NR3C2 NR4A1 NR4A2 NR6A1 NRF1 POU2F1 POU2F2 POU3F2 PPARG RARA RARB RARG RBPJ RFX1 RFX2 RFX3 RFX5 RFX7 RORA RORB RUNX1 RUNX2 RXRB SIX1 SIX2 SMAD1 SMAD3 SMAD4 SMAD5 SP1 SP2 SP3 SP4 SPDEF SREBF1 SREBF2 STAT1 STAT3 STAT5A STAT5B STAT6 TCFL5 TEAD1 TEAD3 TEAD4 TEF TFAP2A TFAP2C TFCP2 TFE3 TFEB THAP1 USF2 VDR WT1 XBP1 ZBTB14 ZBTB7A ZKSCAN5 ZNF148 ZNF263 ZNF281 ZNF75D
Column: 12920_2020_695_MOESM4_ESM.xlsx-Lung_relapse-TF; 12920_2020_695_MOESM4_ESM.xlsx-Lung_relapse-TF_ensembl; 12920_2020_695_MOESM4_ESM.xlsx-Brain_relapse-TF; 12920_2020_695_MOESM4_ESM.xlsx-Brain_relapse-TF_ensembl; 12920_2020_695_MOESM4_ESM.xlsx-Any_relapse-TF; and 1 more
Caption: patients after excluding patients with missing clinical covariates annotated for site-specific relapse [21, 30, **5**]  Additional file 4: Table S5. Transcription factor hazard ratio table. Each sheet corresponds to the results from the analysis of organotropic relapse (Lung.relapse and Brain.relapse) or either relapse (Any.relapse). “Notes” sheet includes every column and their descriptions. Transcription factors listed are concordant across two parameters (Hazard ratio by either log-rank or Cox proportional hazard model and the gain/loss of the TF motif). padj Adjusted P value; HR Hazard ratio

Paper: PMC7060551
